Gene lists read by software from the paper's tables and supplementary files (Rummagene). Names were converted to human gene symbols, whatever the organism studied; row order is not kept.

Genes (21): TIA1 EWSR1 TARDBP QKI MOV10 AGO4 SND1 TNRC6A IGF2BP2 FUS KHDRBS1 FMR1 AGO2 PUM2 AGO3 IGF2BP3 HNRNPK IGF2BP1 HNRNPC ELAVL1 AGO1
Column: bty208.nxml--Gene_ID
Caption: al., 2015 and ONGene (Liu et al., 2017) database. These mechanisms are shown in **Table 4**  Select lncRNA mechanisms predictions for known cancer genes, selected based on rank (joint p-value) and agreement with known roles of the cancer genes and RBPsRBPIGF2BP2IGF2BP3TAF15EWSR1HNRNPCKHDRBS1ELAVL1

Genes (22): IGF2BP2 AGO4 AGO2 HNRNPK AGO1 TARDBP IGF2BP1 IGF2BP3 FUS HNRNPC EWSR1 KHDRBS1 ELAVL1 QKI PUM2 TIA1 MOV10 AGO3 TAF15 TNRC6A SND1 FMR1
Column: bty208.nxml--Gene_symbol

Genes (12): TNRC6A EWSR1 SND1 QKI IGF2BP2 TARDBP IGF2BP3 FUS TIA1 KHDRBS1 TAF15 IGF2BP1
Column: bty208.nxml--Protein

Genes (16): FLI1 BRD4 CAMK1D AKT1 DAXX TP53 HLF CHD4 LEFTY2 BMPR1A ALK NAB2 RAC1 ABI1 HOXC13 CCND1
Column: bty208.nxml--Target

Genes (7): IGF2BP3 IGF2BP2 KHDRBS1 ELAVL1 TAF15 HNRNPC EWSR1
Column: bty208.nxml--Unnamed_7

Paper: PMC6137976
